Paper: PMC8407879
Gene lists read by software from the paper's tables and supplementary files (Rummagene). Names were converted to human gene symbols, whatever the organism studied; row order is not kept.

Column: ad-12-6-1363.nxml--Gene_Name
Caption: ****  Up- and down-regulated plasma-derived EV proteins in former NFL players compared with controlsCOL6A3RELNCOL6A1SVEP1VWFCA1APOA4LPASERPIND1HSPA8CD59HSPA1ATPM3GP1BBHLA-ARAB10STX11
Genes (17): TPM3, VWF, SERPIND1, CA1, RELN, SVEP1, COL6A1, STX11, APOA4, HLA-A, HSPA1A, GP1BB, LPA, HSPA8, COL6A3, CD59, RAB10
